Source: Rummagene, which extracts columns of genes from supplementary tables. Genes are given as human symbols even where the study used another organism, and not in the table's order.

Genes (7): AKT1, ALK, BRAF, MET, RET, RSPO1, TFE3
Column: oncotarget-10-2095-s003.docx-0-Fusion_Genes
Caption: gene or alternatively activating signaling pathways that can bypass the effects of the inhibitor (**Supplementary Table 5**)

Paper: PMC6459343
